Paper: PMC4166419
Source: Rummagene, which extracts columns of genes from supplementary tables. Genes are given as human symbols even where the study used another organism, and not in the table's order.

Column: pone.0107098.s016.docx-0-Gene
Caption: of prediction model. First, only polymorphic markers were considered (polymorphism model, section 4 of **Text S2**)  Supplementary Results: 1. Characteristics of study subjects; 2. SNPs most strongly associated with remission in SSRI treated group; 3. Association with depression diagnosis for top 10 SNPs significantly associated with SSRI response; 4. Polymorphism prediction model for SSRI treatment; 5. Cross validation results with HAP-SNP prediction model.(DOCX)  Click here for additional data file
Genes (10): GRM7, GAD1, GRIA1, TPH2, GRIK2, KCNN2, GRM5, SLC6A4, SLC6A2, HTR7

Column: pone.0107098.s013.docx-0-Gene
Caption: observed response to SSRI drugs were not replicated for observed response to non-SSRI agents (**Table S7**)  SNPs most strongly associated with response to non-SSRI drugs.(DOCX)  Click here for additional data file
Genes (6): TACR1, GRM1, KCNJ3, CCK, GRIA3, NPY
